Source: Rummagene, which extracts columns of genes from supplementary tables. Genes are given as human symbols even where the study used another organism, and not in the table's order.

Genes (6): CENPX DIO3 DIO2 UBA7 ACKR2 MAB21L3
Column: sensors-23-03708.nxml--Dataset_Index; sensors-23-03708.nxml--Dataset
Caption: clusters along the top. Moreover, all the results of the datasets are presented in **Table 12**  Difference between the actual and estimated numbers of clusters in lower-dimensional datasetsD1D2D3D4D5D6D7D8D9D10# of successes in estimating the optimal number of clusters

Paper: PMC10099331
